Paper: PMC10917991
Source: Rummagene, which extracts columns of genes from supplementary tables. Genes are given as human symbols even where the study used another organism, and not in the table's order.

Column: fimmu-15-1352583.nxml-Table_1-Exposure
Genes (12): CCL2 CCL4 CDCP1 CXCL11 EIF4EBP1 FGF19 IFNG IL10RB IL7 LIF LIFR NTF3

Column: Table_1.docx-0-Protein
Genes (68): ADA ARTN AXIN1 CCL11 CCL13 CCL19 CCL2 CCL20 CCL23 CCL25 CCL28 CCL4 CCL7 CCL8 CD244 CD274 CD40 CD5 CD6 CDCP1 CSF1 CST5 CX3CL1 CXCL1 CXCL10 CXCL11 CXCL5 CXCL6 CXCL9 DNER FGF19 HGF IL10 IL10RA IL10RB IL12B IL13 IL17A IL17C IL18 IL2 IL20RA IL22RA1 IL2RB IL4 IL5 IL6 IL7 KITLG LIF LIFR LTA MMP10 NRTN NTF3 OSM S100A12 SIRT2 SLAMF1 SULT1A1 TNF TNFRSF11B TNFRSF9 TNFSF10 TNFSF11 TNFSF12 TNFSF14 TSLP
